Gene lists read by software from the paper's tables and supplementary files (Rummagene). Names were converted to human gene symbols, whatever the organism studied; row order is not kept.

Genes (51): ADGRB1, ADGRB2, ADGRB3, ADGRG4, ADGRL1, ADGRL2, ADGRL3, ADGRV1, BDKRB2, CASR, CCKBR, CELSR1, CELSR2, CELSR3, CHRM1, CHRM2, CHRM3, CHRM4, CHRM5, FSHR, GPR149, GRM1, GRM2, GRM3, GRM4, GRM5, GRM6, GRM7, GRM8, LHCGR, LPAR1, LPAR2, LPAR3, LPAR4, LPAR5, LPAR6, MAS1, MAS1L, NMUR2, P2RY2, P2RY8, PROKR2, PTGFR, S1PR1, S1PR2, S1PR3, S1PR4, S1PR5, SMO, TSHR, VIPR1
Column: v1.xml-Table_3-Gene_name

Paper: PMC4068741
